Gene lists read by software from the paper's tables and supplementary files (Rummagene). Names were converted to human gene symbols, whatever the organism studied; row order is not kept.

Genes (2186): B4GALT1, MMP19, MOSMO, PRKCE, LRP10, FUCA1, METRNL, ANKRD52, PPP1R18, FBLN5, ODR4, SHOX2, RNF19B, MOB3B, ZNF394, LILRA2, FPR2, CYBRD1, SAV1, ABHD5, MT1X, ZNF341, RELA, CERCAM, CCNL1, EN1, SINHCAF, BTBD8, BZW1, CHST3, ZNF7, KLHL18, FAM124B, C19orf38, CPA3, RRN3, TLE1, FCN1, SDF2L1, GFPT2, PAICS, PILRA, PTX3, LIN7C, NREP, INPP5E, ZNF473, TMEM170B, AGL, FAM110D, SLFN11, SMARCAL1, AHNAK2, DBNL, PRKD1, FUS, ST3GAL4, MT1M, GFRA2, TRIM52, NR1D2, ITGB6, LIG4, TXNL4B, FMNL1, ADGRG3, DISP1, SERPINB9, HOXB7, NME1, HTRA3, GADD45B, FFAR2, MOCS1, GPAM, USP25, ATP6V0A1, CPTP, PLA2G4E, FERMT3, KDM6B, SRSF8, PSMG1, DSN1, LTC4S, E2F4, SOX17, NUSAP1, ADM, SLAMF1, SNX20, DAZAP2, APPL1, C2orf69, ATP6V1A, LILRA5, RASA2, MFAP4, IRF4, EBLN2, FAAP20, GLRX, GTF2H1, STARD9, ERCC6L2, RGS16, CPNE8, SBNO2, MT2A, CCDC88B, MS4A6A, CCNJ, RHOH, JUND, ABHD17B, NUP58, TOR3A, G0S2, CD14, FLVCR1, SIRT4, ZBTB7B, PLEKHF2, GGNBP2, MINDY2, TMCC3, LILRA6, MEOX2, PHF13, TNFRSF10A, ST7L, ZNF410, PDE7A, ARHGAP26, MPDU1, ZFHX4, PLAUR, LIF, SLC16A9, COQ10B, SLC12A2, YIPF5, KLF2, FOXO1, OGFRL1, SGPL1, SIGLEC9, F11R, TCIRG1, PDIK1L, GMFG, ZNF451, GOLGA1, ZNF107, NTRK1, PURA, SELL, RARG, MAFF, IRAK3, SIRPB1, RIC1, ASB14, NAP1L5, BCDIN3D, MXD3, ICAM1, SLC31A1, SLC22A5, CAMKK1, TIMM9, GABARAPL1, TRIL, TMEM65, IQCN, SDCBP, PTGIR, ARHGEF15, TBP, PPM1K, C3AR1, ZNF550, EFS, INKA1, SOCS7, CYP4F3, TSPAN8, EEF1A1, STX11, PFKFB3, SGMS2, ADH1B, TSPAN2, AK6, SRP19, MSL1, RRAD, HOXA11, CHD1, NDRG1, SLC19A2, ZNF449, NLRP12, APOL4, ADAMTS1, SLC25A1, LRRC17, C3orf49, CALHM5, NID1, HIF1A, PPCDC, KCNAB1, MED30, SIK3, E2F6, SCAF11, HECW2, PREX1, POPDC2, NFKBIA, SMAD5, ARPC4, ZC3H14, CLOCK, ATG16L2, FLT1, SERPINA3, HLA-E, FOSL1, MMP25, MRTFB, NR2F2, VASP, FPR1, DDX21, SCAI, STOML1, UBA7, ZYX, NEMP2, TNFRSF1B, NR4A1, FERRY3, USP36, PIM3, RALGPS1, SLC35A4, RHOU, CBR3, AKNA, OSMR, TIGD5, RREB1, ACTA1, ACTB, PBX1, CITED2, HLF, SP1, LRRC8D, NHERF2, ZFP36L1, NGFR, TEX2, ADAP2, KY, NLRC4, NAA40, APOBEC3A, GPN2, KCNS3, MYO9A, ACAT2, RAB13, PDE4B, EML1, KYNU, SRGAP1, ACKR3, PARM1, HNMT, DNAAF9, MRTO4, CCNJL, ERN1, CASS4, KATNBL1, SERINC3, FLRT3, ATG4A, LIMS1, SESN1, TESK2, SERPINE1, COL5A3, OASL, MTRFR, CCRL2, ZNF81, PPP2R5A, CERT1, SLC49A3, MS4A2, NCF2, ZNF398, THEMIS2, UPP1, ST6GALNAC3, EFHC1, PHACTR1, IDH1, AJAP1, ING3, REV1, BLOC1S6, ENTPD7, SUB1, WDHD1, KHDC4, TTLL4, EIF3I, IL6ST, CORO7, NR3C2, AMOTL1, CYTIP, TGFBR1, CCN3, INHBB, HSDL1, REL, EAPP, PAG1, CMTM6, HAPLN3, BATF2, CIART, CXCL1, RBM28, CD53, SH3GL1, DHX34, ADRA2B, ADGRF5, TP63, MED27, PTAFR, CYBC1, DOCK8, TINF2, TGM2, PTPN12, RBAK, TRIM22, CEACAM3, RBM22, AMIGO1, RBM45, ANKRA2, DDR2, PLD1, DUSP19, KLF9, DNAJB1, HEY1, SAA2, BAZ1A, HDC, EGR3, BCL3, PARS2, RPS6KA1, H3-3A, SP140, ELF2, SOCS2, PRR14L, CYS1, EME2, BATF, CSNK2A1, CMTM2, TADA1, JOSD1, SLC25A28, UTY, PHETA2, CSTF3, TMEM208, FRMD8, LYN, IRS1, ERLIN2, P2RY2, UBE2J1, SRPRB, EEF1A2, LPCAT3, S1PR1, CIMAP1B, MTSS1, ABL2, KDSR, NFYA, KLF15, ZBTB7A, KCP, DDX3Y, LAMA3, RBM24, ZNF26, MYO1F, RFFL, PDK4, SOX7, TRPM6, LMTK1, OTUD1, CHST2, PELI1, ZNF862, LOC102724428, PPIF, SH3D19, SAMSN1, SP110, DDX28, PRKCD, TREML2, CCDC9, P4HTM, LURAP1L, PTPN4, TCAF1, PPL, ETS2, DDX18, PLEKHG1, KLF11, IPO13, SPAG17, HLA-B, EVI2B, ADNP2, SLC45A3, INTU, ARID5B, RBKS, LRRC30, TIPE1, DNAJC27, RELL1, REXO2, TNFRSF10D, AMMECR1, ZDHHC18, ZGPAT, PMM2, FES, EEIG2, FGR, TAGAP, TLR2, MGME1, UBTF, TRAF4, HELZ2, MMP3, APCDD1, ZXDA, ZNF626, ANGPT1, TOGARAM1, ZNF652, FAM78A, NUAK2, GPCPD1, CSF3, CXCL8, LIFR, NOS3, PCED1A, DDIT4L, CHMP1B, SAP30L, DNTTIP2, S100PBP, TFPI, FGD4, ZBTB37, SAP30BP, LPAR6, CCDC50, ATP6V1B2, ADAMTS6, CDK6, LILRB2, FAM222A, DCAF13, CXCL10, MX2, ASB15, PTPN7, PHETA1, WDR35, ZNF74, TRPC6, FGD3, FURIN, KDELR3, LSP1, RAB35, DUSP12, POLD1, HIPK2, DUSP1, PPP4R1, NRBF2, TRAF2, CCAR1, EPHB1, RMC1, EMG1, TSNARE1, TTC13, LIMD2, MAN1A2, CDC42EP4, IFFO1, INTS11, ADD3, EXD2, SF3A3, TNFSF9, CR1, LMOD2, RPE, EPHA2, CSF3R, TRMT5, PYCR3, CCND1, STK10, CDC7, CLEC7A, NUP35, MYOD1, CBFA2T3, ABCA8, AFAP1L2, MPZL3, RBM17, ALG2, RCAN2, SPIN3, FAM107B, PCF11, GLI2, KCTD1, CCNY, ERBIN, DIS3, PTRH2, RNF112, QTRT2, CHST14, ZDHHC23, WNT5A, GPRC5A, NABP1, PHF20L1, NECTIN2, THNSL1, CCNH, SSC5D, TNFRSF1A, RBM23, YTHDF1, SIGLEC1, ANOS1, HRH2, PLEKHH3, EIF4A3, KCNJ2, FZD5, ARL10, LCP1, PYGO2, TANK, R3HCC1L, MAPK14, MAN2A1, NFKBID, C17orf107, MYO5C, IPO5, PLS3, LCP2, SEMA6A, OSBPL2, APTX, RUNX1T1, NBPF1, RANBP1, ZNF222, NNMT, ETF1, TGFBR3, PGS1, PRTFDC1, MYOZ3, VCF1, BRD2, MYF6, MARVELD1, SRGAP3, SAMD4B, LAPTM5, FKBP9, F10, TBC1D2B, ELOC, PRMT2IP, KLHL38, VGLL3, INPP1, RPS6KA3, CYP20A1, RASSF9, TOMM5, LRRC25, SELE, INSIG1, CEBPB, SLC39A1, THBD, EML4, RGS14, CAVIN3, MIX23, DDX39B, PRDM8, BID, ACVR1B, AADAT, OSR2, CENPC, AKAP8, NAMPT, ICAM3, LZTS2, ZNF727, EDA, ANGEL2, CLDN5, IGSF3, BHLHE40, GPR183, CHST11, FHIP1A, BTBD7, SERPINB1, CCDC51, MRM3, ARPC1B, ARL13B, GNAI3, VDR, MBNL2, PIAS1, ST8SIA5, ZNF142, ZNF195, TUBB4B, MXD4, RALGDS, DOK7, RBBP8, MT1E, CD48, DIXDC1, ARPC5, GPR18, TRIB1, SERTAD3, CRTC3, USP12, RLIM, CDK13, PER2, CDC42EP3, PARP16, CMIP, P2RY8, CPSF2, SOS1, ZNF250, AMIGO2, BASP1, PTPRC, IFITM2, FCGR2A, TEF, GAR1, GADD45G, STC1, SCYL3, SETD6, GTF2A1, TMEM86A, PNO1, DENND3, ITGAX, SOCS3, NOD2, LILRA1, MAP3K8, FKBP2, RPL36AL, SYNE1, U2AF1L4, UTP3, MAP3K3, FAM171B, RIOX1, EIF2S1, ENC1, ALDH5A1, TUT7, FCAR, RIC8B, CHSY1, PROK2, SLC7A5, JMJD4, FAM20A, CSNK1D, SPHK1, TOB2, PHF23, PVR, EIF4ENIF1, FRMPD4, LIPG, ATP13A3, PRKCQ, EBF1, SEMA6B, PDGFD, FOS, CAPN7, P2RX1, LSM14B, SNU13, SLC12A7, LAMB3, ZNF331, SRSF3, SRSF2, BEND3, ADAMTS9, HOPX, DUSP6, LMAN2, RUNX1, EVI2A, THRB, SEMA3G, BLTP1, IFNGR1, MEDAG, SLC38A3, CLEC3B, EVA1C, NBPF14, MIDN, POR, GAB1, GATAD2A, HS6ST3, DYNLT5, ZC3H12A, FRMD6, ITGA10, EEPD1, TBC1D8B, PUS7L, BHLHE41, ITPKC, ERO1A, KPNA1, CGAS, REC8, PHLPP2, DNAJB12, SRSF7, ADGRG2, ZNF79, NR6A1, ESR2, ZNF267, RAB11FIP4, HAS1, ZNF608, GADD45A, NLRP6, HES1, LRG1, UBALD1, PLPPR4, RIPK2, RECK, ITGA5, ANXA9, AKAP13, WDR43, TMEM71, VMP1, HSPE1, CXXC5, RAB27A, PLEKHG6, PDE4D, APOL2, LILRB3, ZRANB3, PTPN3, TYW2, MBD6, TRIM27, PLAU, TIMM23B, BRAF, ZNF799, CMKLR2, ROCK1, NPAS2, CORO1A, CD55, CES3, IER2, PLEKHA8, HTRA1, TAGLN2, ZNF558, CWC25, MCTP2, CDO1, CHL1, PSMD10, S100A12, KAT14, GMIP, PIK3C2A, GATAD1, DAGLA, HSPA1B, FBXO45, RAP1GAP2, BCAR1, SLC71A1, SNRNP40, ZNF616, CRABP2, TMEM87A, LLPH, GPR65, CHI3L1, CPD, PTGER4, CCDC102A, TMEM11, F5, BCL2, MSANTD4, SLC39A7, TACC1, RDH10, FGF12, PPFIBP2, NFX1, MARCHF8, AZI2, TRAF3IP3, PPM1L, C5AR1, CREBRF, ANKRD6, NFKB2, GRHL1, CEMIP2, PLEK, WDR91, NLRP3, LBH, MICAL3, SNX33, SNRPE, ARX, TMEM167B, GLUL, ROBO3, EGR1, DEGS1, SLC18A2, AP4M1, SPRED2, PKD2L2, KIF21B, NEDD4, SORL1, PUS3, SOX13, ZCCHC7, HK2, BLCAP, COL5A1, RAC2, TSC22D3, AVL9, RBM38, PSMC1, RFT1, MPV17L2, CHAF1B, CNN2, MAP3K9, VMA22, SGCB, ZNF148, SNN, FHDC1, ADGRG6, MT1A, NYNRIN, KLHL8, TFEB, CRLF1, MACIR, REST, ARHGAP30, GPR34, CDK17, ARID4B, ELMO2, ATP2C1, ARK2C, DLG1, PGBD1, DHDDS, IRAK2, RHOBTB2, MAT2A, SLC1A7, KCNE4, FAM13A, IER5L, DUSP2, GPR68, RNF19A, TUBGCP3, MCMBP, ABTB2, UBTD1, PPP1R3A, USF3, MLEC, DESI2, UBLCP1, TCTA, ABHD13, FNDC4, TRIM23, CREB3L1, MTMR12, LTBR, JDP2, ZNF12, CD248, IL1B, FZD1, RBM48, TRIM35, HSPA6, SNX32, VCAM1, PPAT, B3GLCT, SASH3, RTL10, SPATA13, QNG1, TP53I11, PYGB, ZNF75D, SLC1A5, PRR5L, CAPN6, TOMM70, SLC30A7, TBXAS1, TUBG1, SIRT7, BTG1, TMEM232, DZIP3, KLF6, PPM1D, SNRPD1, PMP22, LANCL3, ANGPTL4, ALPL, GPX3, TFPI2, MNDA, CHAC1, S100A9, SRGN, AFF2, GK, TNFAIP1, WBP1L, PYGO1, TAOK3, TMT1A, IVNS1ABP, ABHD17C, ZFYVE9, SMIM12, GOLPH3, RSBN1L, CCPG1, SDCBP2, KCTD2, TSC22D1, SLC7A6, DHX36, CRY1, ZFP36L2, MED22, MAFA, EBNA1BP2, MDM2, FCMR, HBP1, NUDT12, CNOT9, AQP4, SLCO2B1, TEAD1, OLFML1, TJP2, ZNF35, DHRS7B, WSCD1, C2orf42, ARHGAP15, CCN5, FNDC3A, CAMK2G, DYRK3, F3, LOC400499, S100P, RUBCN, HERPUD1, USP53, LARP7, RAB7B, TPST2, SERPINB8, FRY, PACSIN3, RTL1, RYBP, KLHL6, SPSB2, RBFOX2, PAN3, CCDC110, ZNF827, ADA, ARHGAP9, PPP2R5C, IGFBP5, IL6R, CYTH4, DCUN1D3, FAM107A, MAGOH, PLCG2, VASN, MAP4K3, S1PR4, SLC16A12, DPEP2, ZSWIM6, ZNF556, PTGS1, ECE1, OGG1, TPGS1, USP3, ALDH1A3, DPYD, FAM168B, FAABTP, LANCL2, LRRC58, EFHD2, RMND5A, SPIDR, ERCC4, TRIT1, SPI1, LPCAT1, SNAI3, GRIA3, MAPRE1, DYNLL1, RILPL2, SOCS6, HMOX1, KAT8, PAGR1, PAPPA, SOX4, SRSF5, GPR176, CENATAC, FADS3, ACSL5, CSAD, FAP, CHRNA10, CD58, CXCL3, POLR3C, RAE1, CD44, H3-3B, IGSF11, MTRF1L, B3GNT9, ITFG1, ANKRD29, ZNF366, NOD1, CD109, RSU1, GJA1, FAM120C, COTL1, NIP7, STX6, ISG20, C11orf24, ARRDC2, TBC1D4, PICALM, PDZRN3, CDKN1A, AMD1, DDX5, NAA60, CXCR4, KLF4, SEMA4C, MBOAT7, FYRD1, UBASH3B, CEP85, MAGEF1, RAB3IL1, PHF12, CEP126, ACHE, SIK2, RBM47, KBTBD12, SLC13A4, SYT2, OLFML2B, PTCD2, PEDS1, MAX, GCNT4, CD93, SLC25A33, HACD3, DCTN5, EBF3, GTPBP1, KLF10, BCCIP, BCL2A1, FBXL22, TNFSF14, RETREG1, R3HDM4, KLHL28, BMP4, ZNF276, SESN2, HIF3A, VPS35, RBL1, EGR2, STK17B, CTH, SEMA4A, ZBTB35, CARS1, UBA2, NET1, PNPLA8, CBX5, IL1RN, EPN2, SNED1, RASSF2, NDRG3, ECM2, ASCC1, CRK, FBXL4, FBXL17, NAIF1, AAR2, ZNF583, KCNMB4, WDFY4, SCRN1, RAI1, STOM, ACVR2B, ZNF460, CBLN4, VAMP4, CTSS, NPTX2, SLC66A1, PTGS2, MIER1, S100A8, ATAD2B, CCL8, NR1D1, RBBP6, NR4A3, MXRA8, SLC25A44, CLCN3, NOCT, SLC36A1, KLHL31, WFS1, ZNF792, SHKBP1, TMEM127, EIF1AD, SPRTN, NCOA7, LZTFL1, LAT2, FIGN, JMJD1C, CXCL16, PIGW, AMPD2, NFKBIZ, MAP3K12, LDLR, CA13, INTS9, P3H1, ZFYVE27, ETV3, NBEAL2, RASSF5, SRSF6, GAB3, MARCHF6, CDC50B, LILRB5, IL15RA, RARA, SMIM3, PXDC1, VIPR1, NAV3, TNFRSF10B, GGTA1, DENND5A, APC2, ATG13, SAT1, TYMP, SKP2, BACH1, MAP1B, ACTR3, ADGRE2, XIAP, NCK1, PIK3R1, SEMA7A, SLC2A3, ELF4, KCNJ5, FBL, TNFAIP6, EXOC8, LRRC32, APBB1IP, ALOX5, BIN3, UCKL1, VEGFA, MXD1, SP3, NKIRAS1, UAP1, PTPRD, RASGRP4, NFKBIE, TMEM234, PITPNC1, HIPK3, HAS2, ZNF610, FADD, SOCS4, TOE1, DZIP1L, MTUS1, AQP9, TBC1D30, CFP, CCN2, SLC30A5, MEX3C, CD200, HCAR2, HPSE, RB1CC1, CRISPLD2, IPCEF1, PIM2, PLK3, LUM, TOB1, TAF7, HGH1, FAM117A, FBXW7, IRF2BP2, PLEKHO2, WDR5B, RGS2, RASL12, NOL10, RRS1, WNT4, PPP1R15B, YOD1, RAB2B, RHOBTB1, GOSR1, NOVA1, ZBTB21, RASD1, HPS3, TNFAIP2, ZUP1, WDR89, TBC1D22B, TRIM32, FAM174B, CNOT6L, CSNK2A2, NBAS, CCR1, SPATA2L, POGLUT1, HAL, WAS, ARG2, FOXO3, DOC2B, RIMOC1, TIMP2, GLIPR1, NRL, SMOX, ALG10B, KIF3B, ZNF274, NHLRC3, MTX3, KLHL25, GPR137C, KPNA2, CIT, MAMDC2, TAP1, CLEC2B, CD300LB, OSBPL9, ADAMTS4, MSC, PDPN, UBE2N, PEX12, STEAP4, SLC16A6, PTPRE, DDX60L, UTP6, GSK3B, ARL5B, FZD8, MRPL35, TAB1, DCP2, VNN2, ACKR1, GCNT1, FJX1, MAB21L1, MEIS1, TMEM154, TBC1D8, RTL8A, METAP1, NFATC3, FAM89A, FOSL2, CEACAM1, GCA, JUN, EPOR, CDK2, PLBD2, RICTOR, PPP4R3B, RBM7, ZSWIM3, UBE2W, PRKCB, CEBPZ, ARMCX4, GGCX, URB2, ADGRE3, CEBPG, CLEC5A, RAB5C, UNC5B, TRA2B, KCNIP2, ACTN1, RLF, DGAT2, RAB20, IARS1, NFIB, STAG3, RHOB, TBX18, UBE4A, GCH1, CSF2RB, SLC2A10, ANK3, JAML, SECTM1, RELT, CD83, PLXND1, VPS9D1, INMT, ZC3H6, QPCT, PCSK6, USP6NL, KLHL29, POGLUT2, MDM4, VPS54, NLRP1, EIF4A1, SMURF1, APOBR, STX12, NFAM1, ALDH1L2, ZCCHC2, RAN, DBP, ELOVL5, SUFU, KLF14, SOCS1, SLC38A2, MVB12B, PUDP, SLC27A1, CXCR2, RGCC, CD300E, ARID5A, PER1, TCEAL3, CD300A, EZH2, C5AR2, CLEC1A, TIFA, ATP6V1C1, AFF1, PITX3, KLHDC10, PDE5A, MAFB, SLC9A9, INTS10, SMAD1, ARL11, PDLIM4, LATS2, MYD88, RAB34, PAQR8, HMCN1, EPHB4, EDNRB, XPO6, TOPORS, IFI16, MIS18BP1, PPP1R3C, FAM193B, IGIP, UGCG, KMT2B, HDAC9, ZCCHC9, IQSEC1, RNASE1, HSH2D, SUN1, CXorf38, UTP23, CSF1, DUSP4, AKAP12, RPP25, SLC39A11, SCRG1, TMEM187, CASP4, CENPL, PIK3R5, RALA, TRIM69, OSBPL6, ZNF121, INTS2, AMMECR1L, CREM, TUBA1A, UTP15, CLCN5, DENND2C, CSF1R, INHBA, DORIP1, SLC46A1, IL1R2, TM7SF3, IL33R, ARAP2, MEX3B, PRRC1, LMAN2L, ADPRH, APOL6, FUT1, SPRY4, ITPRIP, ANPEP, TNFSF13B, CERK, SENP5, CH25H, RASD2, HERC6, SNAP23, DEPP1, LEPR, C17orf58, NOTCH1, IL4R, KHDRBS3, ATF5, GRPEL1, FAT4, DUSP5, ITM2B, CAP1, FYB1, XPO1, MOB3C, CEP76, ARRDC4, B3GAT3, PGAM5, STC2, HOXC8, CFLAR, POGK, RAB11A, NFATC2, MAPRE2, NDEL1, SYTL4, GPSM3, OSBP2, MGAM, ZNF333, P2RY13, UAP1L1, SIX4, MYO1G, PLXDC2, ZZZ3, LENG9, DIAPH1, CLASP2, USP27X, MEX3D, ADAM8, SEMA6D, PPIL4, DENND4C, MOCOS, CASP1, NFKB1, ASB4, SLA, TLR4, TGIF1, MEGF6, LTV1, LRRC2, PYGM, FAM91A1, SPTY2D1, RAMP3, FNIP1, FAR2, KCTD3, SIGLEC10, PADI4, AUTS2, ALG6, TSPAN4, AGTR1, IL6, SLC39A14, FZD7, BCL9L, TIMP1, CISH, SPNS2, IGSF6, TMEM41B, TRAF3IP2, BTBD3, MYC, EHMT2, MLKL, PPME1, APPL2, NOC3L, ZFP2, POLR3B, BMP2, ABCC2, CLK3, SLC19A1, CD34, TAF5L, NGDN, ERI1, PLSCR1, JAG2, CYREN, TNC, ZC3H12C, ARFGAP3, ADAMTS5, DTX1, JARID2, LITAF, KICS2, ART1, RESF1, IRF1, HIVEP1, LIMK2, SLC22A4, ACBD4, PIM1, PGGHG, C16orf54, IRF9, RHOG, TEAD4, CCDC6, IFITM3, MAP3K14, GDI2, TIAM2, PUS1, USP38, NBEA, ERRFI1, BEST1, PISD, RHOBTB3, IFT70B, IRF2BPL, BTN2A1, MCUB, DKC1, NOVA2, STXBP2, REV3L, UIMC1, ALOX5AP, CCDC71L, CCL2, LILRB1, FRMD4B, DNAJB4, FAM221A, MAMSTR, PRMT9, WDR45B, PHC2, STEAP1B, VIRMA, LMNB2, CSF2RA, MIF4GD, AGFG1, HCK, NECAP1, HDIP1, HSPD1, HNRNPLL, AXIN2, AKIRIN1, CAND1, SAR1A, DENND1C, PHLDA1, DDX23, FAM53A, PLK2, TNFSF8, ERMP1, TIPARP, DTX4, QSOX1, SCN9A, FBXO5, CYP1B1, CCSAP, KLHL15, DDIT4, FAM43A, ALKBH2, ATP8B4, YIPF1, SERPINA1, DOK3, C2CD4B, PIAS3, HDAC10, ZNF207, PKDCC, TRMT6, PAFAH2, DHODH, DNAH17, DTD1, PDP1, SERTAD1, MASTL, KTI12, TSHZ1, RNF149, GPR132, BMAL1, GTPBP3, TRMU, FREM1, CALCR, KCTD8, ZBED8, ADAM33, TUBA4A, SLCO4A1, CALM2, GPRC5C, ZNF490, TRIM63, USP24, HLA-DPB1, ATF3, TNFRSF4, ZNF669, NRIP3, RAI2, ARHGAP28, SMURF2, TRMO, CKM, HFE, AFF3, TBCC, SLC2A1, SLC66A2, PPP2R1B, UBP1, SLC9B2, FKBP5, EIF3M, TOP1, XPOT, VCPKMT, KDM4C, HGF, DOLPP1, MPP7, ITGB2, PPRC1, FAT2, LSG1, KIAA0040, ASAP2, SCARF1, ROM1, RIPK1, PUM3, TNS1, ABCD2, POLR1C, SYT7, ADAM17, BMF, SKIL, RFESD, ZKSCAN3, CHUK, LGALS8, SULT1B1, STT3A, TMEM165, INAFM2, XBP1, FCGR3B, LGALSL, CAV1, GBP1, MIEF1, NAV2, CXCR1, TRNT1, RCC2, PELI2, PITPNB, LCA5, IRS2, KCNA5, GLIS3, ST3GAL1, TMCC1, SNX5, FSTL3, IL18R1, LPIN3, ISLR, RFX2, HAUS7, CXCL2, ZNF200, TMEM109, VAV1, EYA4, IFIH1, SALL2, IL18RAP, UTP14A, TRERF1, RPS6KL1, CSKMT, CAPS, FLOT1, NEO1, RETREG2, IMP4, JAK3, PKD1L2, STEAP3, UBE2D3, PFDN2, EBF2, THBS1, C8orf33, TPM4, MED13, PUS10, SLC25A30, TLR8, CPM, EXT2, HLTF, PER3, B3GNT5, TAF4, DUSP10, ZBTB41, IL1RAP, RNF150, ZPR1, GEMIN2, NUAK1, CDC42SE1, COA7, NFIL3, HELB, KSR1, GBP5, CNOT2, ZNF559, CDON, DSEL, PPP1R3G, ORMDL3, SUSD6, GNL2, TCF7, SLC20A1, SPTLC3, SGPP1, TDG, TMEM215, TREM1, CIAPIN1, TMEM131, TTPAL, ANKRD12, DOCK5, CCDC174, NBPF9, ASB10, NAA80, ZFP36, RNF125, TMEM119, SFRP2, ELL, GLMP, MTMR4, PPP1R3B, ZNF30, MTERF2, ESR1, EPHB3, RSL1D1, ADCY1, SEPHS2, PRUNE1, BIRC3, DUSP16, SDE2, SUCNR1, NECAB1, OSBPL8, AGT, BATF3, MSX1, LST1, FSAF1, ZSCAN20, TXLNA, LRP6, MS4A7, CA4, IL1R1, SLC7A11, UTP4, SLC1A3, PPDPFL, EMILIN3, RFC2, RCL1, CFAP20, AGPS, TM2D2, TBC1D14, PGF, STARD4, FIGNL1, CASC3, LYZ, ADGRG1, AOAH, TM4SF1, ZNF136, KCTD21, MEFV, LARP4, CD69, RBMX, ABCA6, VPS33A, RMI1, ABCA9, GPX8, TP53RK, NOP58, ZBTB16, CORO1C, ZNF444, PABPC5, SLC11A1, HACL2, TAF1D, ANTXR2, ARHGEF2, LTB4R, ZC3H7A, RXRB, TLR1, CIB1, SRP72, BTBD19, TLE3, EMP1, NRG2, MAP2K6, MTMR3, CTXN3, BAG5, SPTAN1, PNP, MAP4K5, LGR5, BRIX1, MBP, CTSL, SLC35B4, NXT1, LONRF3, TNFRSF10C, MAPK13, ARRDC3, MAK16, DCP1A, CSRNP1, TAX1BP3, APLNR, LVRN, CD300LF, SLC25A25, BLTP3B, JUNB, HCLS1, DCAF4, RAB5A, NANP, HNRNPA3, ARRB2, OSM, FZD3, RAP1B, FAM50B, CDC42EP2, PMAIP1, SRA1, ZNF425, SEMA4B, ZNF436, LRRC14B, TET3, JADE2, STK17A, IL17D, UNC13D, CHST9, MRAS, DIPK2A, LRSAM1, PPP1R15A, KCNA7, IL17RA, ADAMTS12, ADRB2, LRRTM2, RC3H1, PML, SLC35G2, KIAA0408, ZNF189, IP6K3, MMP16, CRIM1, THBS3, RFLNB, KCNJ8, PDP2, PTBP1, INTS14, MEN1, S1PR3, RCOR2, IFITM1, PSEN1, DNM1, DIDO1, PARPBP, APOL1, H2AZ1, TYSND1, CORO2B, HMGXB3, KCNJ15, YTHDF2, LAYN, TTC14, IRF7, TGS1, IER3, CUL5, SPRY1, TIMP3, PHTF2, PRRG3, ADSS2, VASH1, TOR1A, GRIP2, ZFC3H1, RUBCNL, RIT1, C11orf96, JADE1, UBE2D1, C1orf35, BEST3, APOLD1, HEPH, TTC21A, SGK1, OLFML3, ATOSA, PPP1R3D, CEBPD, NAA30, LMNB1, UCP3, GEMIN6, RNF138, PIK3IP1, APOBEC2, ZNF431, BACH2, SMCHD1, FOSB
Column: 41467_2020_18412_MOESM3_ESM.xlsx-muscle_transcripts_EXF-Feature
Caption: inducing oscillations with a 24 h period in a small proportion (8% EXF and **1**)  Supplementary Data 1

Paper: PMC7495469 (part 1 of 3)
